Paper: PMC10709945
Gene lists read by software from the paper's tables and supplementary files (Rummagene). Names were converted to human gene symbols, whatever the organism studied; row order is not kept.

Column: 13059_2023_3130_MOESM2_ESM.xlsx-1063_memo-eQTLs-evar
Caption: memo-eQTLs, which not only displayed a statistically significant SNP × meCpG interaction (M3 versus M**2**)  Additional file 2: Table S2. memo-eQTL mapping results and assessment. Different β values combinations used for memo-eQTL mapping simulation (sheet 1). Meta information for 1,063 memo-eQTLs (sheet 2). The estimated cell type proportions by EPIC (sheet 3) and xCell (sheet 4) using gene expression data
Genes (716): GPSM3, BCAS4, BDH1, CEPT1, MMEL1, DENND10, B4GALT1, ITGA5, CRPPA, TAP2, PKP1, CRELD1, CALHM2, PRDM4, TIPRL, TSNAX, ATOH8, PLPP5, EFCAB6, MORC3, NFATC2, CAP2, TADA3, RHEX, HSPB7, SH3TC1, MFF, POLN, USP17L22, PLEKHG5, NFYC, SLC8A1, DCAF17, ARFGAP1, CLDN10, FADS1, SERP1, PUM2, INAVA, PDE9A, CYP4F11, GOLPH3, PHF13, PARS2, OSGEP, NR5A2, MRPS9, COL25A1, LAPTM4B, SPARC, ABHD13, PCIF1, PARD6B, NAPRT, ATP9A, CYP4F2, NDUFV3, SLC13A3, GREB1, IL33, PROCR, MKRN2, FYTTD1, ACTA2, FAAP24, KLHL22, ACAT2, RPS14, HOXA6, NUP160, USP39, SLC30A1, VPS13D, TNRC6B, SMIM29, FER, EEF1B2, ARHGEF4, SAAL1, PCDHGB7, INSIG1, SCARF2, PLA2G4C, GHITM, PLAT, EMP3, PTGES, TOX4, FUBP3, TGFBR3, FMC1-LUC7L2, TBC1D9B, DBP, NR4A1, SNU13, TWIST1, EMC1, ERICH5, SEC14L2, P3H2, WDR74, SIK1, DRAM2, TRIQK, RNLS, ZHX1-C8orf76, LDAH, ANKRD18B, ZNF684, TMEM258, ACP2, PRXL2A, SUSD3, KCNA3, RAB36, ZPR1, ACOT11, FCGR3A, HABP4, FASTKD3, ANO5, C2orf42, TP53I11, TMEM255B, CPZ, CORO1B, THAP7, ANAPC16, SPTBN2, SMG9, SVIP, UBAC2, CHI3L1, FLNB, CCDC149, ZNF140, ABCG1, GFUS, UBE4A, NUTM2B, TCF20, PRF1, TTC3, CD46, BLID, TMEM9, IPO11, AIFM2, NUDT1, EIF3E, HAT1, ORAI2, KCNC3, GRK5, UBQLN1, ZUP1, SLC37A1, PIK3IP1, DDI2, ARHGEF12, KIF21B, POLD4, ALDH3B1, CCDC69, RBP7, TBC1D10C, RPL21, TNNC2, DDAH1, RNF5, NHSL1, SDHAF3, SMDT1, UAP1, YBEY, DOCK9, SENP7, API5, XPO5, SH2B2, VEGFA, GPRASP2, RNASEL, CEP44, ZNF552, IFT25, HK1, ITGB1BP2, EGLN1, DAXX, ZDHHC23, PRDM11, JMJD4, LCOR, GPR17, DDB1, HLA-DPB1, SLC6A9, IGSF9B, TPMT, APLF, ARRB1, AGBL2, ALOX5AP, TFF1, SSR1, SDHAF2, TCEAL5, CDCA7L, EEF1AKMT1, EAF2, COL3A1, EPCAM, LRRN4CL, PDP1, EXOC8, BCL9L, SH3PXD2B, IGFBP6, FEZ2, SEMA3C, ERVK3-1, CD63, CPT2, TMEM177, PRR5L, CIMAP3, KLF6, ATG101, CD53, FAT1, NUDT8, TNS2, CCN5, ANGPTL1, ZNF704, HMGA1, CUX1, LIG4, RBCK1, TUT4, ZHX3, KCNG1, DERL1, DUSP12, CHST3, BRD2, UQCC2, F10, DPY19L1, DBI, SSH3, CC2D1A, PBOV1, NDUFB6, UBASH3A, CALD1, MTMR9, SMU1, COX20, HAUS3, SFTPA2, SRP9, POP5, ARFGEF3, KDR, FPR3, CTNNBIP1, ST3GAL3, TMEM168, DPM1, LRWD1, PSMB9, ADIPOR1, PIGP, XRCC6, ARHGEF16, PGAP4, RPS10, USP17L15, LSM14B, PMM1, TACC1, CD40, RTKN, PAM, SEMA4F, SNX21, RUBCNL, CYP4F12, GLUL, FGFR1, SLC4A5, SERINC3, SHQ1, VPS52, SNRK, DNAH14, TNKS, RBP4, ETS1, PEBP4, NDUFS8, TESPA1, CRYL1, HLA-DRA, AKAP8L, TRMT2A, MACROH2A1, PXK, LMTK2, CYP2R1, CHCHD6, AGPAT1, DOCK10, URB1, FABP3, SORBS3, APBB2, RAD17, DLK2, CD83, ZMAT2, BAG4, POLE4, MN1, SLC39A7, IFTAP, CAPRIN1, ZNF577, CDYL, HNRNPD, GALNT2, SMAD5, MAOB, SMIM13, RRAS, HMGCL, RASA3, ZBTB3, OSBPL3, TUBGCP2, ASH1L, INHBB, CABP1, PACC1, HLA-DQA2, ARCN1, CNRIP1, SLC7A4, ABRACL, COG3, UNC93B1, TM9SF2, GM2A, PDPN, NUP62, GRHL3, SRM, STEAP3, KRT18, EEF1AKMT2, COQ8A, LDHA, SAMM50, ARPC2, TAF5L, KIF27, LCP1, PIK3C2G, IDNK, SMIM7, PEF1, TSHZ2, ALDH3B2, ZNF33B, FMOD, ZNF641, CLHC1, SMIM31, ROCK2, RNASE10, TMEM117, BRD4, SNAP29, CHD8, PAQR8, TAP1, RPS6KB2, INO80D, CDC14B, OSR1, C1orf198, AIDA, RIPOR3, TNFRSF25, ABTB2, ZNF219, DDR2, NDST4, ATP6V0B, TPRA1, TCP11L1, NSMCE2, ZNF268, WIZ, USP12, TLK1, HLA-DOA, DNTTIP1, KIAA2013, SHTN1, RAB11FIP2, NENF, NPR3, ZMYND8, GJA5, SLC2A10, CCSER2, LRCH1, PHLDB1, PAN2, TMEM192, CYBRD1, SLC48A1, RIMBP2, NOTCH3, C4orf46, MAD2L2, NOS1AP, BCHE, NKX6-2, NUDT12, UBN2, GCN1, THY1, PIP4K2A, SELENOT, RASAL2, RPUSD3, METTL8, KPNA6, KHDRBS1, HLCS, FBXO48, ITGB7, CLSTN2, RASL11A, SRSF9, PKNOX1, CLCF1, VWA2, CST1, EXOSC1, PSAP, PLEKHM2, SCHIP1, KCNAB2, CCAR2, RAB35, EIF2B5, NUP133, FCGR2B, MS4A1, IQANK1, FBXO8, CDK7, SCGB1A1, PITPNM1, RNF130, SLC25A13, CAPZB, SOX12, ACVR1B, EIF4B, ERI1, DNAAF10, HDAC3, CBX5, TINAGL1, KIF26B, ZSWIM9, SCGB1D2, KLHL24, FZD8, ITGA6, LFNG, SYT2, STAT2, MSMO1, CPS1, FKBP9, DYNC1I2, CUL9, CA11, RHPN2, WDR77, ERP44, PXN, PARP1, NELFA, CD93, ADGRB2, TMEM63B, TFDP1, SFT2D3, ZFAND3, CBS, ILDR1, SLC29A3, DDX41, SPRYD3, ARHGEF7, PA2G4, POLR3A, DYRK3, PRR15, THBD, USPL1, ASCC1, ERMP1, TRIM6, CARS2, UBL3, PTGS1, ADNP, TMEM106B, TXNRD3, PPARG, SRD5A3, NACC1, RFX1, PDCD6IP, HINFP, LRATD2, IFNGR1, GATB, C19orf44, ATP5PB, SLC30A9, DAGLA, SPATA25, QSER1, DENND2D, PHYKPL, LYAR, CFAP90, MED15, PRKRIP1, H2BC26, KRT8, C1orf226, C1QTNF5, PIGC, TGDS, TAS2R43, CXCL14, TMEM184A, EMC10, DIMT1, XPC, AP1M1, SNAP47, PPARGC1B, MAPKAPK2, CAPG, SLC25A36, ZSWIM1, APTX, TMEM134, HSD17B8, COPZ1, DRC9, ZBTB48, PPP1CA, ZSWIM3, ASNS, B4GALT2, ABI3BP, PYCR3, PAK2, GDF11, OVGP1, SNX18, MAMSTR, NPHP4, RBM14, LRIF1, PPFIBP2, TIMELESS, POLR2J, FRAT2, HDAC7, TRAF6, PYM1, SLC29A1, BHLHA15, SMUG1, HLA-DMB, MTFP1, SKAP2, MOGS, SERHL2, CHMP2A, BZW2, NRDC, NAGA, IGLL5, SPMIP4, HSH2D, USP17L11, EGFL8, DPY19L3, IDO1, TSC22D2, PHLDA3, ZC2HC1A, TRMT10C, TUBE1, VDAC2, CBR1, GID8, RAPGEF3, PLTP, TBCEL, SYT9, MTOR, MRPL22, IER2, SRSF4, TIMP4, PCDHGA9, ARHGEF2, SLC15A2, PDK1, DYNLT2B, ABL1, SHISAL1, PCED1B, SFTPD, FAM204A, DHRS3, TMSB10, CAMSAP2, RNF10, TMEM185B, PPP4R2, ZNF644, ALDH4A1, ZNF354C, PITPNB, BOD1, CDH23, CDK2AP2, KLF2, UBR4, ANKRD13D, MEGF6, ZNF283, RAB24, NCBP1, PSMG3, SYK, HLA-DQB2, RBM33, NUCB1, FAS, MS4A2, NBPF1, MAL, U2AF1, LRRC70, TCEANC, CHI3L2, PAPSS1, SPRTN, PPP1R3D, KCMF1, IRS1, CTSL, BLOC1S1, RBM18, ZNF281, GTF2E2, HPS5, PARP2, HIF1AN, FARSA, BIN3, MYOZ3, NPTX2, ZBTB21, YIPF3, OSR2, VAPB, RAB43, PTPRJ, RIMS2, ESD, HINT2, MRPS18A, ERMAP, C8orf58, C20orf96, MDGA1, MSX2, RAF1, CNTNAP3, ADAM32, ECI2, ZNF189, TMEM130, PSMA1, TTC4, TMEM242, BTNL9

Column: 13059_2023_3130_MOESM4_ESM.xlsx-1031_memo-eQTLs_linear_distance-Gene
Caption: with relatively high and low eCpG methylation levels, particularly in the sigBoth memo-eQTLs (Fig. **4**)  Additional file 4: Table S4. Linear and spatial patterns for memo-eQTLs. Pairwise linear distances between eSNP, eCpG and eGene for 1,031 memo-eQTLs (sheet 1). The spatial overlapping patterns between the eSNP-eCpG-eGene loci and eCpG-CTCF loops derived from 22Rv1(sheet 2), VCaP (sheet 3) HiChIP data and RWPE-1 ChIA-PET data (sheet 4)
Genes (691): PRF1, DLK2, CTNNBIP1, TLK1, SRP9, PDCD6IP, NUDT8, PDP1, FEZ2, NUP160, SHISAL1, RBP7, RPS10, PTPRJ, TINAGL1, PLAT, ITGB7, SHTN1, ZNF219, CPZ, SCGB1A1, TCEAL5, LRWD1, SNU13, CD83, MAD2L2, ACOT11, APTX, CYP4F2, SVIP, WDR77, POLR3A, DRAM2, CDC14B, PSAP, FYTTD1, RTKN, SCHIP1, TNFRSF25, SCGB1D2, FBXO8, PEF1, HINFP, KIF26B, GRK5, KLHL22, SMIM31, RAPGEF3, HSPB7, COQ8A, PTGS1, RNF10, BCL9L, DYRK3, ATG101, TPMT, ZNF684, GDF11, VWA2, LRRC70, FABP3, DPM1, PRDM4, GPSM3, MKRN2, ZNF641, CST1, IER2, UBN2, SNRK, SMUG1, ACAT2, PRR5L, TMEM106B, POLD4, WIZ, CDYL, TUBGCP2, FBXO48, CFAP90, KLHL24, NRDC, PPFIBP2, ERMP1, AIDA, MRPS18A, IFT25, ERI1, TRIQK, DDB1, PAQR8, SMU1, PCED1B, MMEL1, HLA-DQA2, PIGC, BLOC1S1, ZBTB21, ZNF704, FPR3, ARHGEF12, CDK7, SRD5A3, ABI3BP, ARRB1, HDAC3, THY1, NHSL1, PIK3IP1, PRR15, CRYL1, PPP4R2, EPCAM, PDK1, TP53I11, LAPTM4B, UBQLN1, UAP1, ASCC1, CRPPA, NDUFS8, RAB43, PAK2, ARHGEF2, TMEM192, SLC30A9, LRIF1, CALD1, CNTNAP3, TADA3, KCNA3, ARHGEF4, ALDH4A1, SLC25A13, HSD17B8, SPTBN2, EGFL8, C2orf42, KCNG1, RAB35, MEGF6, HOXA6, MACROH2A1, SPRYD3, IPO11, PRKRIP1, TM9SF2, PLEKHG5, GHITM, LIG4, POLR2J, TBCEL, HLA-DPB1, SUSD3, XPO5, SH3TC1, RNF5, MDGA1, TSNAX, RAB24, RASL11A, TMEM130, ANGPTL1, ATP9A, MORC3, FAT1, HINT2, SEMA4F, TNKS, ATP5PB, NR5A2, SLC8A1, GTF2E2, CD46, PKP1, PIGP, NUP62, GRHL3, CLSTN2, SMIM13, TUBE1, PHLDB1, MN1, EEF1AKMT1, COL3A1, TBC1D10C, MAOB, INO80D, BCHE, SLC37A1, PCIF1, CYP4F11, SNAP29, FZD8, KRT8, COPZ1, DOCK10, RBM14, BLID, SAAL1, EIF3E, DIMT1, YIPF3, FMOD, CD93, ALOX5AP, SERHL2, RIMS2, TMEM258, ZSWIM9, ZBTB3, PEBP4, SMDT1, THBD, SPATA25, GFUS, CHCHD6, GPR17, PRXL2A, NPHP4, IGLL5, EFCAB6, IL33, SDHAF3, C1orf226, SORBS3, ASNS, CA11, ABRACL, RASAL2, NR4A1, AGPAT1, CDCA7L, CD40, ABCG1, NAGA, RNF130, SENP7, PYM1, SLC25A36, P3H2, MTFP1, OSR1, CPT2, IGFBP6, TSHZ2, COL25A1, PPP1CA, NAPRT, SEC14L2, PHF13, AIFM2, TAF5L, STEAP3, IDNK, TIMELESS, DYNC1I2, SERINC3, RIPOR3, NUDT1, CHD8, ANAPC16, BTNL9, DDAH1, CD63, RHPN2, EMP3, SLC4A5, USPL1, PARP1, KRT18, STAT2, CD53, FADS1, TMEM117, PA2G4, PROCR, TCEANC, ARFGEF3, RBM18, SELENOT, KCNAB2, SCARF2, USP39, ANKRD13D, TGDS, KIAA2013, RPUSD3, FAM204A, CAPRIN1, CYP2R1, ZHX1-C8orf76, HK1, BDH1, TIMP4, SRSF9, DERL1, RNASEL, CCN5, CYBRD1, CHI3L2, MFF, NELFA, SAMM50, CAPZB, ZNF189, SHQ1, PAN2, FAS, PAM, NSMCE2, BHLHA15, IFNGR1, KDR, BAG4, MAMSTR, TXNRD3, KHDRBS1, CTSL, C1orf198, TBC1D9B, ADNP, HNRNPD, CXCL14, NKX6-2, ZDHHC23, FKBP9, TMEM177, EGLN1, TTC4, LRRN4CL, VPS52, GID8, ZUP1, ARPC2, URB1, SLC30A1, AGBL2, ZNF644, PDPN, TMEM168, FARSA, NUTM2B, PXK, PYCR3, SPRTN, EEF1AKMT2, XRCC6, UBL3, WDR74, ADAM32, GPRASP2, TPRA1, UBAC2, ECI2, SSH3, TNNC2, PSMG3, PARD6B, RASA3, SRSF4, INSIG1, PSMA1, SH2B2, HPS5, PPARG, NFYC, IRS1, USP12, TAP2, ABHD13, HLA-DRA, C1QTNF5, ZFAND3, SLC2A10, C20orf96, PMM1, POLE4, PUM2, TMEM242, SLC29A1, SDHAF2, HSH2D, PARP2, DNTTIP1, CHST3, GATB, NFATC2, CCDC149, SPARC, GALNT2, CUL9, DDR2, VAPB, PPARGC1B, HLCS, DOCK9, PBOV1, CORO1B, SH3PXD2B, COG3, HDAC7, SLC48A1, RNASE10, FASTKD3, TNS2, RBP4, TAP1, METTL8, KCNC3, HAUS3, NOS1AP, GREB1, SEMA3C, IQANK1, PIP4K2A, GOLPH3, CBS, ANO5, UBE4A, PSMB9, RPS6KB2, RUBCNL, SFT2D3, ADIPOR1, INAVA, RFX1, CDH23, HIF1AN, SIK1, SERP1, H2BC26, MAPKAPK2, DYNLT2B, RAF1, PACC1, TRIM6, ORAI2, TMEM63B, ZSWIM1, LDAH, BOD1, USP17L11, FCGR3A, PITPNM1, PGAP4, CABP1, LDHA, ITGB1BP2, BCAS4, PITPNB, POLN, GCN1, SYT2, NENF, SSR1, CAP2, DPY19L1, ROCK2, UBR4, API5, TGFBR3, DAXX, TFDP1, ESD, TACC1, CLDN10, BIN3, ZMYND8, BRD4, LRATD2, MTOR, CC2D1A, COX20, CEP44, CPS1, RNLS, PAPSS1, SNAP47, IGSF9B, F10, PHLDA3, PCDHGB7, TMEM185B, TOX4, DENND2D, CYP4F12, DUSP12, KPNA6, BZW2, SNX18, ERP44, DENND10, RPS14, LFNG, ITGA6, FGFR1, NBPF1, ATOH8, MAL, THAP7, PHYKPL, TCF20, DBP, NACC1, JMJD4, EIF2B5, TMEM9, EEF1B2, CNRIP1, SFTPD, USP17L22, SKAP2, CLCF1, ZHX3, GJA5, SLC13A3, ANKRD18B, PARS2, PLEKHM2, TCP11L1, FAAP24, SYK, DNAAF10, SMIM29, RAB36, ERICH5, EMC1, CHI3L1, EIF4B, ARHGEF7, PDE9A, HLA-DMB, CCDC69, NDST4, IFTAP, ADGRB2, VDAC2, ZPR1, DNAH14, POP5, LSM14B, EMC10, TMEM255B, KIF27, CCAR2, ABTB2, MS4A2, YBEY, USP17L15, SLC39A7, UNC93B1, NDUFB6, ZMAT2, PLA2G4C, OSGEP, RIMBP2, RPL21, HLA-DOA, CEPT1, TNRC6B, TMEM134, ZNF354C, RAB11FIP2, NPR3, HAT1, VEGFA, LMTK2, SPMIP4, ARCN1, TTC3, RHEX, MYOZ3, HABP4, EAF2, ZNF577, ALDH3B2, CLHC1, PPP1R3D, AKAP8L, DDI2, SMAD5, FUBP3, TIPRL, MTMR9, KLF2, DPY19L3, MRPL22, SLC29A3, B4GALT1, IDO1, QSER1, SFTPA2, NUCB1, ASH1L, TAS2R43, C4orf46, CBX5, MS4A1, CAPG, CARS2, LCP1, DAGLA, ACP2, CDK2AP2, DCAF17, C19orf44, HMGCL, APBB2, SNX21, ITGA5, NUP133, MSMO1, DDX41, FMC1-LUC7L2, NCBP1, ILDR1, CALHM2, ALDH3B1, PLTP, ZBTB48, TESPA1, CCSER2, SLC7A4, BRD2, NPTX2, CUX1, RAD17, XPC, SOX12, MED15, EXOC8, RRAS, TMEM184A, PIK3C2G, KCMF1, ACVR1B, TUT4, CIMAP3, GLUL, ZSWIM3, ACTA2, TRMT10C, PXN, LYAR, TSC22D2, TWIST1, C8orf58, SYT9, OVGP1, PCDHGA9, DRC9, ARFGAP1, DBI, PLPP5, GM2A, OSR2, ETS1, RBCK1, HMGA1, ZNF281, MSX2, FER, TRMT2A, MOGS, APLF, PRDM11, SMIM7, HLA-DQB2, UQCC2, AP1M1, TRAF6, OSBPL3, CRELD1, CAMSAP2, FCGR2B, ZC2HC1A, KLF6, RBM33, NOTCH3, LRCH1, MRPS9, KIF21B, SLC15A2, SRM, NUDT12, FLNB, ARHGEF16, TMSB10, ZNF33B, INHBB

Column: 13059_2023_3130_MOESM4_ESM.xlsx-spatial_pattern_based_22Rv1-Gene
Genes (85): GRK5, NSMCE2, PDE9A, PARP2, NBPF1, SIK1, SLC37A1, INAVA, PLEKHM2, ARPC2, TCP11L1, FBXO8, CAP2, AIDA, YBEY, OSGEP, RAB11FIP2, USPL1, KRT18, ZNF577, COPZ1, FMC1-LUC7L2, QSER1, SNRK, SPRYD3, API5, ARHGEF16, RNASE10, KLF6, CLDN10, MEGF6, ZNF641, PDPN, TESPA1, GATB, CBS, CD40, DENND10, TGDS, KRT8, TPMT, GTF2E2, MRPS9, SAMM50, CNTNAP3, ZC2HC1A, NR4A1, SHISAL1, RBP4, TNS2, FABP3, DDI2, ARRB1, UBL3, TRAF6, ABCG1, ZBTB21, SNAP47, CHCHD6, SLC8A1, CAMSAP2, UBN2, HSPB7, IFTAP, LYAR, FAM204A, ACVR1B, ZNF704, EFCAB6, ALOX5AP, TOX4, FPR3, IGFBP6, COQ8A, CHD8, ZDHHC23, SH3PXD2B, PRR5L, TCEANC, ITGB7, TAS2R43, VWA2, ATG101, RAB43, TXNRD3

Column: 13059_2023_3130_MOESM4_ESM.xlsx-spatial_pattern_based_VCaP-Gene
Genes (28): CD46, DUSP12, CDK7, RAB24, FCGR2B, TMEM130, LIG4, DYRK3, PDCD6IP, SPATA25, PHYKPL, TMEM242, C2orf42, RAD17, FCGR3A, KLHL24, TGFBR3, PAM, DDX41, ZSWIM1, INHBB, PIP4K2A, ABHD13, RHEX, FMC1-LUC7L2, NCBP1, DDR2, ZNF644

Column: 13059_2023_3130_MOESM4_ESM.xlsx-spatial_pattern_based_RWPE-1-Gene
Genes (49): SRSF9, GCN1, CAMSAP2, PPP1R3D, ZHX1-C8orf76, PIGC, PHLDA3, RPL21, DERL1, CABP1, PIP4K2A, TMEM9, PBOV1, CAPRIN1, KIF21B, AIFM2, RPS14, NFYC, SKAP2, ABTB2, RIMS2, PRF1, RAB35, USP12, USP39, SNX18, IFNGR1, RNF10, HOXA6, TMSB10, TGFBR3, SLC25A36, ZNF684, STEAP3, PPARGC1B, ZNF644, C2orf42, PKP1, POP5, RASL11A, TMEM117, KCMF1, ARFGAP1, BLID, CAPG, PXN, HK1, ATOH8, POLR3A
